Source: Rummagene, which extracts columns of genes from supplementary tables. Genes are given as human symbols even where the study used another organism, and not in the table's order.

Genes (10): MKI67 NTN4 KIF13B TUBA1C COL14A1 TPX2 MYBL2 TNS2 CIRBP FOXM1
Column: 41598_2020_Article_70229.nxml--LumA
Caption: Table **2**  5 up regulated and 5 down regulated Gene markers for BRCA datasetDSC2YBX1FOXC1ANP32EPAPSS1XBP1GATA3ZNF552MLPHFOXA1

Genes (10): PTGES3 PCNA NDRG2 TRIM29 SRSF1 ZFP36L2 PLEKHF2 PPL ARL6IP1 SFRP1
Column: 41598_2020_Article_70229.nxml--LumB
Caption: Table **2**  5 up regulated and 5 down regulated Gene markers for BRCA datasetDSC2YBX1FOXC1ANP32EPAPSS1XBP1GATA3ZNF552MLPHFOXA1

Genes (10): ESR1 ACTR3 GREB1 BCL2 STARD3 ERBB2 MAPT GRB7 TBC1D9 GGCT
Column: 41598_2020_Article_70229.nxml--Her2
Caption: Table **2**  5 up regulated and 5 down regulated Gene markers for BRCA datasetDSC2YBX1FOXC1ANP32EPAPSS1XBP1GATA3ZNF552MLPHFOXA1

Genes (10): FOXC1 GATA3 XBP1 FOXA1 PAPSS1 MLPH DSC2 YBX1 ZNF552 ANP32E
Column: 41598_2020_Article_70229.nxml--Basal
Caption: Table **2**  5 up regulated and 5 down regulated Gene markers for BRCA datasetDSC2YBX1FOXC1ANP32EPAPSS1XBP1GATA3ZNF552MLPHFOXA1

Paper: PMC7423957
